Gene lists read by software from the paper's tables and supplementary files (Rummagene). Names were converted to human gene symbols, whatever the organism studied; row order is not kept.

Genes (203): A1CF A2M A4GALT A4GNT AADAC AAMP AANAT AATF ABAT ABCA1 ABCA2 ABCA3 ABCB11 ABCB7 ABCC2 ABCC8 ABCE1 ABCF1 ABCG1 ABI1 ABI2 ABL1 ABLIM1 ABR ABT1 ACACA ACAD8 ACAN ACCS ACE ACE2 ACHE ACMSD ACO1 ACOT11 ACOT7 ACP1 ACR ACTA1 ACTC1 ACTL6A ACTN1 ACTN4 ACVR1 ADA ADAM10 ADAM30 ADAMTS13 ADAMTS2 ADAMTS8 ADAP1 ADAP2 ADCY10 ADCYAP1 ADGRB1 ADH1B ADH4 ADH5 ADIPOR1 ADK ADPRH ADRA1A ADRA2A ADRB2 ADSS2 AFAP1L2 AFG3L2 AGAP2 AGPS AGT AGTR2 AHR AHSA1 AIFM3 AIMP1 AK1 AKAP11 AKR1C1 AKR1D1 ALB ALDH1A1 ALG2 ALK ALKBH2 ALS2 ALX1 AMFR AMY1B ANG ANKH ANKRA2 ANP32E ANPEP ANXA9 APC APEX1 APOA1 APOA4 APPBP2 APRT APTX AQP9 AR ARAP1 AREG ARF3 ARL8A ARSA AS3MT ASIC2 ASPH ATF4 ATG4A ATG4C ATM ATP2A1 ATP4A ATP5IF1 ATRX AUH B4GALNT1 BABAM2 BCAS2 BCL10 BCL6 BCOR BDKRB2 BEST1 BMP2 BPGM BPTF BRCA2 BRS3 C5 CACNA1A CACNA1S CADM1 CARM1 CAT CCS CCT8L2 CD14 CDC14B CHD1 CHRNA1 CHST1 CLK1 CNOT2 CNP CNTF CNTFR COASY COPS5 COX10 CPA1 CRYZL1 CSF2RB CTDP1 CTNS CYP11B1 DARS1 DAXX DCT DDX1 DDX17 DDX18 DKC1 DLD EED EHMT1 EIF2A EIF2AK2 ELL EPAS1 EPGN ERCC1 FAU FUT1 GABBR1 GALK1 GRIA1 GSTA2 HDAC1 HNRNPA2B1 HTR1A IGF1 IMPA1 JMJD1C KCNA1 KCNJ1 MAP3K10 MAPK1 PDE10A PLA2G10 POLA1 PPBP PTPRA SENP2 SERINC1 SLC10A1 SLC12A1 SLC25A11 ST3GAL1
Column: pone.0123047.s005.xlsx-Table_S4_C5_MF_trt_5_-_trt_0-Geneset_genes
Caption: Romer Molecular Function gene set analysis comparing 5 mg/kg morphine (trt5) to control (trt0).(XLSX)  Click here for additional data file

Genes (245): A4GNT AARS1 ABAT ABCA3 ABCA8 ABCB11 ABCC2 ABCC3 ABCC8 ABCC9 ABCD1 ABCG1 ABCG4 ABI2 ABL2 ABR ABRA ACAD8 ACADL ACAN ACAT1 ACE2 ACHE ACMSD ACOT12 ACOT7 ACP2 ACR ACSL1 ACTA1 ACTB ACTN2 ACVR1 ACVR1B ACY1 ADAM15 ADAM9 ADAMTS13 ADAMTS2 ADAP1 ADAP2 ADARB2 ADCY7 ADGRB2 ADH4 ADH5 ADIPOR2 ADRA1B ADRB3 AEBP1 AGRP AGT AGTR2 AGXT AIFM2 AIP AK1 AK2 AKR1C4 ALAD ALAS2 ALB ALDH1A1 ALDOA ALG3 ALKBH3 ALS2 AMBP AMD1 AMFR AMY1B AMY2A ANAPC10 ANG ANK1 ANKH ANKRD27 ANXA1 ANXA9 AOAH AOC3 APEH APEX1 APOA4 APOF APTX AR ARAP1 ARAP3 ARF1 ARF6 ARFIP2 ARHGAP1 ARHGAP5 ARHGEF1 ARHGEF2 ARL8B ARPC4 ARPP19 ARSB ART1 ASH1L ASIC4 ATG4B ATG4D ATIC ATM ATP1A1 ATP2A2 ATP4B ATXN1 AVPR1A AXL B3GALNT1 B3GNT5 B4GALNT2 BBOX1 BBS4 BCAR1 BDKRB2 BDNF BHMT BIRC5 BLMH BMP4 BOLL BPTF BRCA2 BRD8 BRS3 BSND C3AR1 CACNA1A CACNA1B CACNA1C CACNA1S CALCA CAMK2N1 CAT CCDC88C CCKAR CCL1 CCT6B CD1D CD207 CDC25B CDKN2A CERK CFTR CGGBP1 CHD1 CHD2 CHI3L1 CHM CHRM1 CHRNA2 CHST10 CIITA CLEC7A CNOT2 COX11 CPA2 CPSF1 CREBBP CREBZF CSF2 CSF2RB CTDNEP1 CTDP1 CTNS CXCR2 CYB561 CYGB CYP11A1 CYP11B2 DBR1 DCT DDT DDX10 DDX18 DDX20 DDX23 DDX54 DHRS9 DNAJB6 DNASE2 DSPP DYRK1A ECE2 EED EHMT1 EIF2A EIF2AK2 ELL3 ERCC4 ERI1 ESR2 ETF1 FARS2 FBXO11 FXN GABBR2 GALK2 GRIA2 GSR GSTA3 HDAC1 HDAC10 HIF1A HPX HTR1B IGBP1 IGF2 IMPA2 KCNA1 KCNA2 KCNJ10 KDELR1 LMTK2 MAP2K1 MAP3K11 MAPK10 MED1 MED21 MRPL10 OCA2 PDE10A PDE1A PIF1 PKD2 PLA2G1B POFUT3 POLA1 POLB PTPRB SLC10A1 SLC10A2 SLC12A2 SLC17A5 SLC1A4 SLC23A1 SLC2A1 SLC3A2 ST3GAL2 UCHL1
Column: pone.0123047.s005.xlsx-Table_S4_C5_MF_trt_5_-_trt_0-Unnamed_11
Caption: Romer Molecular Function gene set analysis comparing 5 mg/kg morphine (trt5) to control (trt0).(XLSX)  Click here for additional data file

Genes (276): ABCA1 ABCA4 ABCA8 ABCB11 ABCC2 ABCC3 ABCC5 ABCC9 ABCG1 ABCG2 ABCG5 ABLIM1 ACADL ACADM ACLY ACO1 ACO2 ACOT11 ACOT8 ACP5 ACR ACSL3 ACSL4 ACTB ACTL6B ACTN3 ACTN4 ACVR1 ACVR1B ACVR1C ACVRL1 ADA ADAM9 ADAP1 ADAT1 ADCY8 ADH1B ADH5 ADH6 ADRA1D ADRB2 ADRM1 AEBP1 AFF1 AGA AGTR2 AGXT AIPL1 AK2 AK5 AKAP11 ALB ALDH1A1 ALDH1A2 ALDH4A1 ALDH6A1 ALDOB ALG2 ALG8 ALS2 ALX1 AMH AMY2A AMY2B ANAPC10 ANAPC11 ANG ANPEP ANXA10 ANXA9 APEH APEX1 APOA1 APOA4 APOA5 APOBR APOC2 APP APTX AQP2 AQP9 ARAP2 ARAP3 ARF3 ARFIP2 ARHGAP1 ARHGAP10 ARHGAP35 ARHGAP4 ARHGEF1 ARHGEF11 ARHGEF2 ARL8A ARSD ART3 ASIC2 ASIC4 ATF2 ATG4A ATG4C ATP11B ATP1A2 ATP2A3 ATP6V0C ATXN1 ATXN2 AUH AVPR1A AVPR1B B3GALT2 B3GNT8 BABAM2 BCKDHA BCL10 BCL6 BEST1 BHMT BLMH BRCA2 BRD8 BRSK1 BTC C1R C3AR1 CACNA1B CACNA1C CALCB CALD1 CALM3 CAMKK2 CARD8 CASR CAV1 CCKAR CCKBR CCL1 CCL11 CCNO CCT8L2 CD209 CDH13 CDKN1A CDKN3 CEBPG CENPE CFTR CHD2 CHD3 CHRM2 CHRNA1 CHRNA3 CHRNA7 CHST11 COG1 COL4A2 COLEC12 COMMD7 COPS5 COX15 CPA3 CREBBP CRHR1 CRIM1 CRK CSF3 CSGALNACT1 CXCR2 CYB5R2 CYCS CYFIP1 CYGB CYP11B1 CYP17A1 DBR1 DDT DDX17 DDX20 DDX21 DEK DFFA DICER1 DKC1 DLG1 DNMT1 DUSP1 DZIP3 EBP EDF1 EGLN1 EHMT1 EID1 EIF2B1 EIF4A1 ELP3 ENPP2 EPX ERBB2 ERCC1 ERCC5 EXOSC2 EZH2 FAP FARSA FKBP2 FNTA FRS2 FUT2 GABARAP GABRA1 GCK GCLC GEMIN2 GET3 GP6 GRIA1 GRIK1 GRM1 GSTA4 GTF2A1 HDAC10 HDAC11 HDAC6 HMGA1 HSD17B10 HSPD1 HTR1D IL10RA INPP1 INSL4 IPPK IRF8 KCNA2 KCNA3 KCNJ12 KDELR2 LILRB1 MAP2K3 MAP3K13 MAPK11 MED12 MMS19 MRPL12 MSRA MTIF2 NNMT NR1D1 OCA2 PDE1A PDE1B PDPN PIK3C2A PKD2 PLA2G2A POLA1 POLB POLD1 POT1 PPME1 PTPRC SCN11A SERINC1 SLC10A1 SLC10A2 SLC11A2 SLC12A1 SLC12A3 SLC13A2 SLC17A1 SLC1A5 SLC23A2 SLC2A1 SLC2A2 SLC4A3 ST3GAL3 UCHL3 YBX3
Column: pone.0123047.s005.xlsx-Table_S4_C5_MF_trt_5_-_trt_0-Unnamed_12
Caption: Romer Molecular Function gene set analysis comparing 5 mg/kg morphine (trt5) to control (trt0).(XLSX)  Click here for additional data file

Genes (303): ABCA7 ABCB11 ABCB7 ABCC3 ABCC5 ABCG2 ABCG4 ABCG8 ABRA ACADM ACADSB ACOT12 ACOT9 ACP6 ACSL3 ACSS2 ACTC1 ACTL7A ACTN4 ACVR1 ACVR1B ACVR2A ACVR2B ADAM10 ADAM30 ADAMTS2 ADAMTS8 ADARB2 ADCY10 ADCY9 ADD1 ADH7 ADRA2A ADRB3 ADRM1 AFAP1L2 AFF1 AFF4 AGPAT2 AIFM1 AIFM2 AK5 AKAP12 AKR1D1 ALDH1A3 ALDOC ALG3 ALS2 AMBP AMPD1 AMY2B ANAPC11 ANAPC2 ANG ANPEP APBB1 APC APCS APEX1 APOA4 APOA5 APOBEC1 APOF APOL2 AQP5 ARAP1 ARAP3 ARF4 ARHGAP10 ARHGAP27 ARHGAP4 ARHGAP6 ARHGEF11 ARHGEF2 ARHGEF5 ARID1A ARID4A ARL8B ARNT ARSL ASIC4 ASPA ASPH ASPRV1 ATF3 ATF4 ATG4C ATG4D ATOX1 ATP1A3 ATP2A1 ATP2B1 ATP4A ATP6V0E1 ATP8B1 AUH AVPR1B AVPR2 B3GALT4 BAIAP2 BCKDHB BDH2 BDKRB2 BMPR1A BRS3 BRSK2 BSND C1R C1S C5 CA1 CACNA1C CACNA1D CALCB CAMKK2 CAPN11 CARM1 CASK CASP1 CASR CBX1 CCKBR CCL11 CCL13 CCL4 CD24 CD74 CDC42EP2 CDKN1B CERS1 CES1 CETP CFTR CHD3 CHD4 CHIA CHRM1 CHRM3 CHRNA2 CHRNA4 CHRNA7 CHST12 CILP CLCA1 CLCF1 CLCN3 CLEC10A COG2 COL13A1 COL4A4 COLEC10 COLEC12 CORT COX4I1 CPA1 CPB2 CREBBP CRHR2 CSF1R CSNK2A1 CST1 CTF1 CTNS CXXC1 CYB5R3 CYP11B2 CYP19A1 DAZ1 DBR1 DDB1 DDX18 DDX21 DDX23 DFFB DHCR24 DICER1 DMBT1 DNAI1 DNAI2 DNMT3A DNTT DPM1 DSE DST DUSP11 DUSP6 EBI3 EDF1 EGLN2 EIF2B2 EIF4A3 ELP4 ENPEP ENPP3 EPOR EPX ERCC1 ERCC4 ERCC5 ERCC6 ERF ERP29 ESR2 ETFDH EXO1 EXOSC7 EXT1 EXTL2 EZH2 FAF1 FARSB FBXO11 FKBP3 FNTB FOLR1 FRK FUBP1 FUT4 GABARAPL1 GABRB1 GALR1 GNE GPX2 GRIA2 GRIK2 GRM2 GSTM1 GTF2B HDAC10 HDAC11 HDAC2 HPRT1 HSD17B11 HSD17B14 HSPE1 HTR1E IDE IGBP1 IL10RB INPP4B INSR IRS1 ITGA1 ITPKA JMJD1C KAT2A KCNA3 KCNA4 KCNA5 KCNAB1 KCNJ14 KHSRP KPNA1 LILRB1 MAP2K6 MAP3K3 MAPK12 ME1 MED13 MRPL23 MSH3 MSRB2 MTIF3 MYEF2 NCOA6 NR1I3 NSD1 NUP62 PDE1B PDE1C PDPN PI3 PIK3C3 PIK3R1 PLA2G2D POLD1 POLD4 POLR1C PPP1R1A PPP2R1A PTPRD PURA SCN11A SCN1B SERINC1 SLC10A2 SLC12A1 SLC12A2 SLC12A4 SLC13A4 SLC17A2 SLC19A1 SLC1A1 SLC22A11 SLC25A19 SLC2A2 SLC2A3 SLC30A3 SLC38A3 SLC5A1 SLC7A11 ST3GAL4 UFD1
Column: pone.0123047.s005.xlsx-Table_S4_C5_MF_trt_5_-_trt_0-Unnamed_13
Caption: Romer Molecular Function gene set analysis comparing 5 mg/kg morphine (trt5) to control (trt0).(XLSX)  Click here for additional data file

Genes (308): ABCB1 ABCB7 ABCC1 ABCC5 ABCC8 ABCG4 ABCG5 ACADSB ACADVL ACOT8 ACTA1 ACTL6B ACTL7B ACTN3 ACVR1B ACVR1C ACVR2B ACVRL1 ADAM11 ADAM9 ADAMTS13 ADAT1 ADCY7 ADD2 ADRA2B ADSS2 AEBP1 AFAP1L2 AFF4 AGPAT2 AHR AHSA1 AKAP3 AKR1A1 ALAS2 ALB ALDH1A1 ALDH2 ALG5 AMD1 AMPD3 ANAPC2 ANAPC4 ANGPTL3 ANKH ANKRD27 APBB2 APEX1 APOA2 APOA5 APOBEC3F APOC4 APTX AQP6 ARAP3 ARF5 ARHGAP27 ARHGAP29 ARHGAP35 ARHGAP6 ARHGEF17 ARHGEF3 ARID5A ARL3 ARNT ARSF ASRGL1 ATF2 ATF5 ATG4A ATG4C ATG4D ATP1A4 ATP2A1 ATP2A2 ATP2B3 ATP4B ATP6V1B2 ATP7A AVPR2 B3GALT5 BACE1 BAIAP3 BCL10 BDKRB1 BLMH BLNK BMPR1B C1S C3AR1 CA1 CA11 CACNA1A CACNA1D CACNA1E CAMK2N1 CAPN3 CASK CASP8AP2 CAV1 CBX3 CCDC88A CCKAR CCKBR CCL1 CCL13 CCL15 CCL25 CCR5 CCT3 CD14 CDC42BPA CDC42EP2 CDC42EP5 CDH13 CDIPT CDK5R1 CDKN1C CELA2B CERS5 CHD4 CHIA CHIT1 CHMP1A CHODL CHRM1 CHRM2 CHRM4 CHRNA3 CHRNA6 CHST13 CLCA1 CLCA2 CLEC11A CLEC2B CLK1 CMKLR1 COG3 COL25A1 COMP COQ3 COX4I2 CPA2 CRH CSNK2A2 CST2 CTDNEP1 CXCL16 CYB5R4 CYP17A1 CYP1A1 CYP1B1 DAPK1 DAZL DDB2 DDC DDR1 DDX18 DDX20 DDX23 DDX25 DFFA DHX9 DLG1 DMBX1 DMD DNAI2 DNALI1 DNASE1L1 DNASE2 DNMT3B DOCK4 DPEP1 DPM2 DUSP12 DUSP7 EBP EDF1 EGFR EIF2AK2 EIF2B3 ELAVL2 ELP4 ENSA EP300 ERAP1 ERCC4 ERCC5 ERI1 ERP44 ETV7 EXO1 EXTL2 FBXO11 FCN1 FEN1 FKBP4 FOLR2 FUT5 GABARAPL2 GABRB2 GALK1 GALNT1 GALR2 GCGR GCLC GFRA1 GGPS1 GPX2 GPX3 GRIK1 GRIK3 GRM3 GSK3B GSTM2 GTF2F1 GUCY1A2 HAGH HAX1 HDAC2 HDAC3 HDAC5 HK1 HMGB2 HMGN1 HNRNPH1 HSD17B14 HSD17B4 HTR1F IGFBP3 IL12RB1 INPP5D IRS1 ISG20 ITGA10 ITK ITPKB KAT2B KCNA4 KCNA5 KCNAB2 KCNB2 KCNJ15 KDM4A KEL KPNA2 LSM1 MAGI2 MAP2K7 MAP3K4 MAPK13 MARCO MED1 MED14 MED21 MRPL41 MSH2 MSH6 MSRB3 MTHFD2 MYF5 NAA10 NR1D1 NR2C1 NRIP1 NSD1 OCA2 PARP1 PDE1C PDE2A PEMT PFDN4 PIK3CA PIK3R1 PLA2G2E PML POLD4 POLE POLR2D PPME1 PPP1R1B PPP2R2A PTPRE SCN1B SCN2A SERINC1 SERPINA10 SIRT2 SLC12A2 SLC12A3 SLC12A7 SLC16A1 SLC17A1 SLC17A3 SLC1A1 SLC1A2 SLC22A16 SLC22A6 SLC25A4 SLC2A3 SLC2A4 SLC30A4 SLC43A1 SLC5A2 SLC9A1 SMG6 ST3GAL5 USP12
Column: pone.0123047.s005.xlsx-Table_S4_C5_MF_trt_5_-_trt_0-Unnamed_14
Caption: Romer Molecular Function gene set analysis comparing 5 mg/kg morphine (trt5) to control (trt0).(XLSX)  Click here for additional data file

Genes (320): ABCB11 ABCC1 ABCC2 ABCC8 ABCG8 ACADVL ACOT9 ACOX2 ACP1 ACTL7A ACTN1 ACTN4 ACVR1C ACVR2A ACVRL1 ADAM2 ADAMTSL4 ADCY8 ADD3 ADH1B ADRA2C AGA AGFG1 AGT AHR AIFM3 AIRE AKAP4 AKR1B1 ALAS2 ALDH1A1 ALDH3A1 ALDH6A1 ALG6 AMFR AMHR2 ANAPC4 ANAPC5 ANG ANGPTL4 ANPEP APEX1 API5 APOB APOBEC1 APOBEC3G APOD APOE APTX AQP7 ARAP1 ARF6 ARFGAP3 ARHGAP29 ARHGAP4 ARHGAP5 ARHGEF2 ARID5B ARL8A ARNT ARPC4 ARSG ASIC2 ATF2 ATF6 ATG4C ATG4D ATP1B1 ATP2A2 ATP2A3 ATP2B4 ATP6V0C ATP6V1C1 ATP7B B3GAT2 B3GNT6 BAIAP2 BATF3 BCKDHA BCL10 BDKRB1 BDKRB2 BIRC5 BLMH BNIP2 BPNT1 BRCA2 CA11 CA12 CACNA1B CACNA1E CACNA1F CAMK2N1 CAPN11 CAPN5 CASR CCKBR CCL11 CCL15 CCL16 CCNO CCR5 CCT4 CD207 CD24 CD27 CD2AP CDC42BPB CDC42EP5 CDCA5 CDKN2A CELA2B CELA3A CES2 CETP CGA CHIA CHIT1 CHN1 CHRM1 CHRM2 CHRM3 CHRM5 CHRNA4 CHRNA7 CHST14 CLCA2 CLCA4 CLEC3A CMPK1 CNTFR COL13A1 COLEC12 COX18 COX5A CPA1 CPA3 CREBBP CRIM1 CSF1 CST3 CTDP1 CYFIP1 CYP19A1 CYP1A2 CYP26A1 DAPK2 DARS1 DAXX DDR2 DDX1 DDX20 DDX21 DDX25 DDX39A DFFB DHDH DHX9 DLG2 DNALI1 DNASE1L2 DNMT1 DOCK2 DPM3 DSPP DUSP2 DYNC1I1 EEF2K EHMT1 EID2 EIF2B4 ELAVL4 ELK3 ELP4 ENPEP EP300 ERAP2 ERCC1 ERCC5 ERP29 ESPN EXO1 EXOSC2 FCN2 FGF10 FGF13 FKBP5 FOLR3 FOS FUCA1 FUT6 G3BP1 GABRB3 GAD1 GALNT2 GALR3 GCK GCNT1 GET3 GFRA2 GH1 GHSR GNPDA1 GPX3 GPX4 GRHPR GRIK2 GRIK4 GRM4 GRM7 GRP GSTA2 GSTM3 GTF2F2 GTF3C4 GUCY1A1 HDAC3 HDAC5 HDAC6 HIBCH HK2 HLF HNRNPA1 HNRNPDL HSD17B4 HSD17B7 HTATSF1 HTR2A IL10RA IL12RB2 ILF2 INPP5E ITGA11 JAK2 KARS1 KCNA5 KCNA6 KCNAB1 KCNAB3 KCNE1 KCNJ3 KPNA3 KRT19 LCK LCMT1 LDLR LMTK2 LRPPRC MAP3K5 MAPK10 MAPK14 MAST2 MBTPS2 MED12 MED16 MED17 MRE11 MRPL51 MSH6 MTHFR MUTYH MYOD1 NAA15 NFKBIA NMNAT1 NPC2 NR1I3 NR2E1 NR4A3 NSD1 P4HA1 PDE2A PDE3A PDPN PGLYRP1 PI4K2A PIK3CB PLA2G3 PNMT PNP POLE POLE2 POLR2E POP1 PPP1R2 PPP2R2B PRMT7 PRPF3 PTPA PTPRF QSOX1 RAD9A SCN2A SCN2B SERPINA2 SHC1 SIRT2 SLC12A3 SLC12A4 SLC12A9 SLC16A2 SLC17A2 SLC17A4 SLC18A1 SLC1A2 SLC1A3 SLC22A4 SLC22A7 SLC25A5 SLC2A4 SLC2A5 SLC30A5 SLC5A3 SLC6A5 SLC9A2 SOD1 SQSTM1 ST3GAL6 TERF1 USP21
Column: pone.0123047.s005.xlsx-Table_S4_C5_MF_trt_5_-_trt_0-Unnamed_15
Caption: Romer Molecular Function gene set analysis comparing 5 mg/kg morphine (trt5) to control (trt0).(XLSX)  Click here for additional data file

Genes (320): ABCB6 ABCC2 ABCC3 ABCG1 ACOX2 ACOX3 ACP1 ACTG1 ACTL7B ACTN2 ACVR2A ACVR2B ADAM10 ADAM23 ADCY9 ADK ADRB1 AGRN AGTR2 AIFM2 AIMP1 AKAP11 AKAP5 AKR1B10 AKR1C4 AKT1 ALDH1A1 ALDH3A2 ALDH6A1 ALG8 ALK ALX1 AMPD1 ANAPC10 ANAPC5 ANG ANLN ANP32E AOC3 APEH APOBEC2 APOC2 APOF AQP8 ARAP1 ARAP3 ARFGEF1 ARFRP1 ARHGAP35 ARHGAP4 ARHGAP5 ARHGEF3 ARHGEF4 ARIH1 ARIH2 ARL8B ARSH ASIC4 ATE1 ATF2 ATF3 ATF4 ATG3 ATG4D ATP1B2 ATP2A3 ATP2B1 ATP2C1 ATP6V0E1 B3GNT5 B4GALT1 BATF BCKDHB BCL10 BCL3 BCOR BDKRB2 BEST1 BIRC3 BLMH BLNK BRS3 CA12 CA14 CABP1 CACNA1B CACNA1C CACNA1F CACNA1G CALCR CAPN3 CAPN6 CCDC88A CCKBR CCL13 CCL16 CCL17 CCS CCT6A CD209 CD3E CDC14B CDC42BPG CDK5R1 CDKN2B CELA3A CENPA CEP57 CERS1 CFD CHIA CHIT1 CHN2 CHODL CHRM1 CHRM3 CHRM4 CHRNA1 CHRNA6 CHRNB2 CHST15 CLCA4 CLCN1 CLEC4E COL25A1 COX10 COX5B CPA2 CPB1 CRKL CRLF1 CSF2 CST5 CXCL16 CYCS CYFIP1 CYP1B1 CYP26A1 CYP27A1 CYTH3 DCK DCTN4 DDX10 DDX21 DDX23 DDX39A DDX3X DICER1 DMXL2 DNASE1L3 DNMT3A DTYMK DUOX2 DUSP3 DYNC1I1 EDF1 EFEMP2 EFNA3 EIF2A EIF2B5 EIF4ENIF1 ELP1 EP300 ERAP1 ERCC2 ERCC4 ERCC6 ERP44 ESR2 EXOSC2 EXOSC7 EZR FAAH FARP1 FBXO11 FEN1 FGFBP1 FIGLA FKBP6 FMR1 FOXH1 FOXL2 FOXN1 FUT7 GABRD GALNT3 GBA2 GC GCNT2 GGCX GHR GHRL GPX4 GRIK3 GRIK5 GRM5 GSTA3 GSTM4 GSTZ1 GTF2H1 GTF3C4 GUCY1B1 HACL1 HAT1 HCRTR2 HDAC5 HDAC6 HDAC7 HMGB2 HNRNPA2B1 HSD17B7 HSD3B1 HTR2B IFNA13 IKBKE IL10RB IL13RA2 ILF3 INPP5K IQCB1 ITGA2 KCNA6 KCNAB2 KCNB2 KCNE1 KCNG2 KCNJ4 KHK KIF11 KPNB1 LAT2 LGALS13 LGALS9 LNPEP LRP6 MAP1S MAP3K6 MAPK14 MAPK15 MED13 MED17 MED24 MEP1A MRPL52 MTMR3 MYBPC1 MYH10 NAA16 NFIX NOS1AP NPM1 NPY NR2C1 NR2F6 NSD1 NTHL1 OSBP OTUB2 P4HA2 PABPC1 PAPSS1 PCTP PDE3A PDE3B PGLYRP2 PI4KA PIF1 PIGB PIK3CG PIK3R1 PLA2G4B POLE2 POLE3 POLR2I POP4 PPARGC1B PPAT PPME1 PPP1R8 PPP2R3A PPP6R3 PRMT1 PRMT8 PRODH PRPF8 PTH1R PTK2B PTPRG RAD1 SCN2B SCN4A SERINC1 SERPINA4 SIRT2 SLC12A4 SLC12A7 SLC13A2 SLC16A4 SLC17A3 SLC17A7 SLC18A2 SLC1A3 SLC1A6 SLC22A5 SLC22A8 SLC28A2 SLC2A5 SLC2A8 SLC31A1 SLC5A6 SLC6A9 SLC9A3 SOCS1 SQSTM1 ST6GAL1 SUOX TBCA TERF2 TOM1L1 USP29
Column: pone.0123047.s005.xlsx-Table_S4_C5_MF_trt_5_-_trt_0-Unnamed_16
Caption: Romer Molecular Function gene set analysis comparing 5 mg/kg morphine (trt5) to control (trt0).(XLSX)  Click here for additional data file

Genes (323): ABCB7 ABCC3 ABCC5 ABCC6 ACOX3 ACP2 ACTN2 ACTN3 ACTN4 ACVR2B ACVRL1 ADAM9 ADAMTS8 ADRB2 ADSL AGO1 AHSA1 AIRE AK1 AKAP1 AKAP12 AKAP7 AKR1C1 AKR7A2 AKT2 ALDH3B1 ALOX5AP AMHR2 AMPD3 ANAPC11 ANK1 ANXA1 ANXA2 ANXA9 AOC3 APH1B APOBEC3F APOE APOL1 APRT AQP9 AR ARAP2 ARFGAP3 ARHGAP10 ARHGAP5 ARHGEF10L ARIH1 ARNT ARPC1A ARSI ASIC2 ATF3 ATF5 ATF6 ATP1B3 ATP2B1 ATP2B3 ATP6V0C ATP6V1B2 AXL B3GALNT1 B3GNT8 B4GALT2 BABAM2 BAX BDH2 BIRC3 BIRC5 BLNK BPNT1 BRAP BRCA2 BRD8 BSND C1R C3AR1 CA14 CA2 CABP2 CACNA1D CACNA1G CACNA1H CADM1 CAPN5 CAPN9 CCL15 CCL17 CCL18 CCR5 CCS CCT6B CD24 CD34 CDC25B CDK5RAP2 CDKN1A CDKN2C CERK CERS5 CFD CFI CHAF1A CHGB CHIT1 CHN1 CHODL CHRM2 CHRM3 CHRM4 CHRM5 CHRNA2 CHRNA7 CHRNB3 CHST2 CLCN1 CLCN2 CLEC7A CLP1 CNTNAP1 COL13A1 COX11 COX7A1 CPA1 CPA3 CPB2 CSF1R CSF2RB CSF3 CST6 CYP26A1 CYP2A6 CYTH1 DCT DDC DDX17 DDX23 DDX25 DDX3X DDX43 DGUOK DLG1 DMXL2 DNASE1L1 DNASE2 DNMT3B DOCK4 DUSP5 ECSIT EEA1 EFNA4 EIF2B1 EIF5A ELMO1 ELP4 EPYC ERCC3 ERCC5 ERCC8 EXOSC7 FANCG FARP2 FBLN1 FEN1 FLNA FOXC1 FOXC2 FSTL1 FUT8 GABRE GALNT4 GBA3 GC GCNT3 GFI1B GLCE GLS2 GRIK4 GRIN1 GRIN2A GRM6 GRSF1 GSR GSTA4 GSTM5 GTF2I GTF3C4 GUCY2C GUK1 HACL1 HAT1 HDAC6 HDAC7 HDAC9 HDC HNRNPDL HPGD HSD3B1 HSD3B2 HTR3B IFNA14 IFNAR1 IL12A IL15RA IL2 INSR IPCEF1 IPO9 IQGAP1 IRAK1 ITPR1 KAT6A KCNAB3 KCNB2 KCNC1 KCNH1 KCNJ12 KCNJ5 KIF1B KISS1R LAX1 LCMT1 LDLR LIPE LMAN1 LRRFIP1 LUM MAP3K5 MAP3K7 MAPK4 MAPKAPK3 MARS2 MBD4 MED14 MED24 MED26 METAP1 MMP11 MRPL55 MTMR14 MYBPC2 MYH9 NFATC1 NFKBIA NR2E1 NR3C1 NR5A2 OGG1 P4HB PABPC3 PAPSS2 PCMT1 PDE3B PDE4A PDZK1 PENK PFKFB1 PGLYRP3 PI4KB PIAS3 PIGV PIK3R2 PITPNA PLA2G4C POLE3 POLE4 POLR2J POP7 PPEF1 PPME1 PPP1R1A PPP2R3B PPT1 PRMT7 PRPF31 PRPF6 PTH2R PTK6 PTN PTPRH PYCR1 QPRT RACGAP1 RAD50 RECQL SCAF11 SCARF1 SCN4A SCN4B SCP2 SERPINA5 SLC10A1 SLC12A7 SLC12A9 SLC13A4 SLC16A6 SLC17A4 SLC18A3 SLC1A4 SLC1A7 SLC20A1 SLC29A1 SLC2A8 SLC31A2 SLC33A1 SLC37A4 SLC5A7 SLC7A10 SLC9A5 SLCO1A2 SMAD3 SMG5 SOCS2 ST6GAL2 SUDS3 SUPT16H SUV39H1 TBCC TERF2IP TOM1L1 TOP2A TXNDC2 USP5
Column: pone.0123047.s005.xlsx-Table_S4_C5_MF_trt_5_-_trt_0-Unnamed_17
Caption: Romer Molecular Function gene set analysis comparing 5 mg/kg morphine (trt5) to control (trt0).(XLSX)  Click here for additional data file

Genes (327): ABCB8 ABCC6 ABCD3 ACP5 ACTN3 ACTN4 ACVRL1 ADAMTS13 ADD1 ADH1B ADRA1A ADRB3 AIFM3 AK2 AKAP3 AKR1C2 AKR1C3 AKR1C4 AKR7A3 ALAD ALB ALDH3B2 ALK ALS2 ANAPC2 ANG ANKH ANXA10 ANXA5 APC APOA1 APOA4 APOBEC1 APOBEC3G APOL3 ARAP3 ARF1 ARFGEF1 ARHGAP27 ARHGEF10L ARID4A ARL1 ARNT2 ARPC1B ARPC4 ARSJ ART1 ASIC4 ASNS ASPRV1 ATF5 ATM ATP2A1 ATP2B3 ATP2B4 ATP6V0E1 ATP6V1C1 ATXN1 B3GALT2 B4GALNT1 B4GALT3 BCL10 BCL2 BEST1 BIRC5 BRAP BRCA1 BRCA2 BRDT BRS3 BTF3 C1S C3AR1 C5AR1 CA2 CA3 CABP4 CACNA1E CACNA1H CACNA1S CAPN6 CAPNS1 CASP8AP2 CAV3 CBL CCL16 CCL18 CCL19 CCN2 CCT7 CCT8L2 CDC42EP2 CDK5R1 CDKN1B CDKN2D CDKN3 CEP290 CERS1 CFI CHAF1B CHIA CHN1 CHN2 CHRM1 CHRM3 CHRM5 CHRNA1 CHRNA3 CHRNB2 CHRNB4 CHST3 CLCN2 CLCN3 CLDN16 COL13A1 COL25A1 COLEC10 CORIN CORT COX15 COX7A2L CPA2 CPB2 CPD CPT1A CRIM1 CRKL CSPG5 CST7 CXCR2 CYP2A6 CYP2C18 CYP2J2 CYTH2 DDR1 DDX18 DDX25 DDX39A DDX43 DDX54 DLG1 DLGAP5 DNASE1L2 DOCK4 DRG2 DUSP6 DYRK2 EDF1 EDNRA EFNB3 EIF2B2 EIF2S1 EP300 EPB41 ERCC1 ERCC2 ERCC6 ERN2 ESPN FBLN2 FEN1 FGF10 FOXC2 FUBP1 FUCA1 FUT9 G3BP1 GABRP GAD1 GALNT5 GCNT4 GLA GLIS1 GMPR GNE GOLGA5 GRIK5 GRIN2B GRM7 GSTM1 GSTT1 GSTZ1 GUCY2D HADHA HBEGF HDAC1 HDAC7 HDAC8 HNRNPAB HSD17B4 HSD3B2 HTR4 IDI1 IFI16 IFNA16 IFNAR2 IGHMBP2 IL12RB1 IL1R1 IRAK2 ISG20 ITPR2 KAT6A KAT6B KCNC1 KCNC3 KCNE1 KCNH2 KCNJ6 KCNMB1 KIF11 KIF22 LCK LIMA1 LIPF LMAN2L LOX LRP1 MADD MAP3K9 MAPK7 MAPKAPK5 MARCKS MBNL1 MC2R MCL1 ME1 MED1 MED16 MED30 METAP1D METTL1 MGST3 MLYCD MMP12 MPP1 MRE11 MRPS12 MTMR2 MYBPC3 MYO3A NARS1 NKRF NKTR NOD1 NR2F6 NR3C2 OPN4 PABPC4 PCYT1A PDE4A PDE4B PEX7 PFKFB2 PGLYRP4 PIGZ PIK3C2A PIK3R3 PITPNC1 PLA2G5 PLOD2 PNOC POLE4 POLG POLR2L PPEF2 PPP1R1B PREX1 PRMT7 PRMT8 PTEN PTPA PTPRJ PURA QDPR QTRT1 RAD9A RELA RNASE1 RPP30 RPS21 RUVBL2 SAG SCN4B SCN5A SCTR SERPINA6 SF3A3 SLC10A2 SLC12A9 SLC13A2 SLC16A7 SLC17A2 SLC17A7 SLC1A1 SLC1A5 SLC20A2 SLC25A12 SLC29A2 SLC35A1 SLC37A4 SLC39A2 SLC46A1 SLC5A1 SLC6A2 SLC7A11 SLC9A6 SLCO1B1 SMAD4 SMG7 SMUG1 SORL1 ST6GALNAC6 STARD3 SUPT4H1 SUV39H2 TBCD TERT TGFB1I1 TNK2 TOP2A TSG101 TXNRD1 UCHL1 USP53 UXT YWHAG
Column: pone.0123047.s005.xlsx-Table_S4_C5_MF_trt_5_-_trt_0-Unnamed_18
Caption: Romer Molecular Function gene set analysis comparing 5 mg/kg morphine (trt5) to control (trt0).(XLSX)  Click here for additional data file

Genes (337): ABCC1 ABCC8 ABCD3 ABCD4 ACP6 ACTN4 ADAM10 ADAMTS5 ADAMTS8 ADCYAP1R1 ADD2 ADD3 ADH4 ADRA1B AGTR2 AGXT AK5 AKAP4 AKR1C4 ALDH1A1 ALDH1A2 ALDH4A1 ALDOA ALKBH2 ANAPC4 ANKH AOC3 APOA1 APOA2 APOA4 APOBEC1 APOBEC2 APOM ARHGAP10 ARHGAP29 ARL4A ARNT ARPC2 ARSG ARSK ART3 ATF2 ATF6 ATG4A ATIC ATM ATP2A2 ATP2B4 ATP2C1 ATP6V1B2 AVPR1A B3GALT4 B4GALNT2 B4GALT4 BAK1 BATF3 BCKDK BIRC3 BLVRA BPY2 BRCA2 BSND C3AR1 CA12 CA3 CA4 CABP5 CACNA1F CACNA1S CACNA2D1 CALCOCO1 CALD1 CAPN11 CAPN9 CASP1 CASR CBFB CBL CBX4 CCDC88A CCKAR CCL17 CCL19 CCL2 CDA CDC23 CDC37 CDC42EP2 CDK7 CDKN1A CDKN1C CERS5 CFTR CHIT1 CHN2 CHRM1 CHRM3 CHRM4 CHRNA1 CHRNA2 CHRNA4 CHRNB3 CHRND CHST4 CILP CLASP1 CLCN3 CLCN4 CNP CNTNAP1 COL25A1 CORIN COX10 COX4I1 COX7B CPA3 CPD CPE CPT1B CRH CSF1R CST8 CTSG CYP2A7 CYP2J2 CYP39A1 CYTH3 DDR2 DDX20 DDX39A DDX3X DDX54 DDX56 DKK1 DLG2 DNAJC3 DNASE1L3 DOCK4 DPEP1 DUSP1 DUSP7 DYRK3 EBI3 EED EEF1A1 EGFR EIF2B3 EIF2S2 ENPP7 EPS8 EPYC ERCC3 ERCC4 ERCC6 ERCC8 EVL EXO1 F2RL2 FBN1 FCN1 FGD1 FGFBP1 FOXD1 FXN GABRR1 GALNT6 GBA2 GCLC GET3 GGCX GLB1 GLIS3 GNPDA1 GPAA1 GRIN2A GRIN2C GRM8 GSTM2 GSTT2 GTF3C4 GUCY2F HAT1 HAX1 HDAC10 HDAC8 HDGF HLF HNRNPDL HTR5A IFNA17 IFNGR1 IL12RB2 IL22RA2 IPCEF1 IPO5 ISG20 ITPR3 KAT6B KAT7 KCNC3 KCNC4 KCNJ12 KCNK1 KCNMB2 KCNQ1 KIF1B KIF23 KIN LARGE1 LIPG LRP6 LRPPRC MALT1 MAP3K10 MAP3K20 MAPK8 MCHR1 MED12 MED17 MED4 METAP2 MLH1 MMP13 MMP9 MPG MPI MPO MPP2 MRC1 MRPS14 MT3 MTRR MVD MYBPH MYO3A MYO6 NDUFA13 NNMT NPC2 NPR1 NR3C1 NR4A3 NSDHL NUP62 OASL OCRL OGG1 PC PCYT1B PDE4B PDE4C PFKL PHB2 PIF1 PIK3C3 PIKFYVE PITPNM1 PLA2G6 PLOD3 POFUT1 POLG POLG2 POLR3C POP1 PPIC PPM1A PPP1R2 PPP2R5A PPP6R3 PREX1 PREX2 PRMT8 PTPRK QRFP RAMP1 RELA REXO2 RNASE8 RNMT RPP38 SARDH SCN5A SCN7A SDF2 SERPINA7 SET SF3B3 SIRT1 SIRT2 SLC13A2 SLC13A4 SLC16A8 SLC17A3 SLC1A2 SLC1A6 SLC20A1 SLC22A12 SLC25A13 SLC25A3 SLC35A2 SLC35B2 SLC40A1 SLC5A1 SLC5A2 SLC6A5 SLC6A8 SLC7A5 SLC9A7 SLCO1B3 SOD1 SRP9 SSR1 ST8SIA2 STAB1 STUB1 SUPT5H SUZ12 SYP TAF4B TAPT1 TBCE TDG TGFA TIA1 TINF2 TLR2 TNFAIP8 TOP2B TSG101 TXK TXNRD2 UBE2N UCHL3 VAPB VCPIP1 XRCC5 YWHAH
Column: pone.0123047.s005.xlsx-Table_S4_C5_MF_trt_5_-_trt_0-Unnamed_19
Caption: Romer Molecular Function gene set analysis comparing 5 mg/kg morphine (trt5) to control (trt0).(XLSX)  Click here for additional data file

Genes (310): ABCC3 ABCD3 ABCD4 ABCF1 ADAM10 ADAMTS8 ADH5 ADRA1A ADRA1D ADRB2 AGRN AIMP1 AKAP5 AKR1C4 AKR7A2 AKT1 ALDH2 ALDH5A1 ALDOB ALKBH3 ALOX5AP ANAPC5 ANG APOA2 APOA4 APOA5 APOBEC2 APOBEC3F APP AQP7 ARHGAP27 ARHGAP4 ARL4C ARNT2 ARPC3 ATF3 ATG4B ATM ATP11B ATP1A1 ATP2A3 ATP2C1 ATP4A ATP6V1C1 AVPR1A AVPR1B AXL B3GALNT1 B3GALT5 B4GALT1 B4GALT5 BAG1 BARD1 BATF3 BCL6 BCR BLVRB BRAP BRD8 C5AR1 CA2 CA4 CA5A CACNA1A CACNA1G CACNA2D1 CACNB1 CADM1 CALB1 CAPN3 CAPNS1 CAPZA1 CARM1 CASP10 CCKBR CCL18 CCL2 CCL20 CD24 CDA CDC23 CDK5RAP2 CDKN1B CDKN2A CENPF CHAF1A CHODL CHRM2 CHRM5 CHRNA2 CHRNA3 CHRNA5 CHRNB4 CHRNE CHST5 CIITA CIRSR CLASP2 CLCA1 CLCN4 CLCNKA CNKSR1 COX11 COX4I2 COX8A CPB1 CPD CPT1A CREBBP CRKL CRYM CTDNEP1 CTSG CYP2C18 CYP39A1 CYP4A11 CYTH4 DDB2 DDR1 DDX21 DDX3X DDX43 DDX56 DHX38 DNASE2 DOCK4 DTYMK DUSP11 DUSP8 DYRK1A ECE2 EDN1 EDNRA EGF EHMT1 EIF2B2 EIF2B4 EIF2S3 ELANE ELOA2 EPHA5 EPYC ERCC4 ERCC5 ERN1 ERRFI1 EZH1 F10 F2RL2 FBN2 FCN2 FCRL2 FEN1 FGD2 FGF10 FOXD4 FSTL1 G3BP1 GABRR2 GALNS GALNT7 GBA3 GMFB GPX1 GRHPR GRIN2B GSTM3 GSTZ1 GUSB HACL1 HAT1 HDAC11 HMGB2 HTR7 IFNA2 IFNGR2 IGF1R IL13RA2 IL2RA IPO7 IRF7 ITPR1 KAT6A KAT7 KAT8 KCNC4 KCND3 KCNK6 KCNMB1 KCNS1 KIF22 KIF2C LCN1 LPL LRPAP1 MAP1S MAP3K11 MAPK8IP2 MAPK9 MED13 MED24 MGAT2 MGST3 MLH1 MMP14 MPP3 MRE11 MRGPRX2 MRPS22 MSH2 MYH11 MYO6 MYO9B NCOA6 NDOR1 NDUFA9 NID2 NMBR NPEPPS NR3C2 NRDC NSD1 NSD3 NSDHL ODC1 OSBP P4HB PABPC1 PAG1 PCCA PCYT2 PDE4C PDE4D PDIA3 PEPD PFKM PGR PICALM PIK3CA PIP4K2B PITPNM3 PLCB2 PNPLA3 POLG2 POLH POLR3G POP4 PPARGC1A PPID PPM1B PPP1R7 PPP2R5B PRDX2 PREX2 PRNP PTEN PTPRM RAD50 RAD51 RFX1 RPP30 RPP40 RTCA SCN7A SCN9A SEC61B SERPINB10 SF3B4 SIRT2 SIRT3 SLC13A4 SLC15A1 SLC16A1 SLC17A4 SLC1A3 SLC1A7 SLC20A2 SLC25A15 SLC34A1 SLC35A3 SLC5A2 SLC6A6 SLC7A8 SLC8A1 SMG5 SOS1 SRPRA SSR2 SSTR2 STAB2 STAU1 SULF1 SUV39H1 TESC TGFBR1 TLR7 TNFSF14 TP53BP2 TREX1 TSC1 TSPO TYK2 UBE2N UBP1 UCHL1 UCN UPK1A USP12 VIPR1 XRCC6
Column: pone.0123047.s005.xlsx-Table_S4_C5_MF_trt_5_-_trt_0-Unnamed_20
Caption: Romer Molecular Function gene set analysis comparing 5 mg/kg morphine (trt5) to control (trt0).(XLSX)  Click here for additional data file

Genes (294): ABCC5 ABCD4 ABCF1 ABCG1 ADCYAP1 ADH6 ADRA1B ADRA2A ADRB2 ADRB3 AKAP7 AKR7A3 AKT2 ALDH4A1 ALDH6A1 ALDOC ALS2 ALX1 AMBP ANGPTL3 ANK1 ANKH AOAH APOA4 APOBEC1 APOBEC3F APOBEC3G APOC2 AQP9 ARHGAP29 ARHGAP5 ARIH1 ARL2 ARL4D ARPC4 ATF1 ATF5 ATG4C ATP1A2 ATP2B1 ATP4A ATP4B ATP8B1 AVPR1B AXL B3GALT2 B3GAT2 B4GALT6 B4GALT7 BAG4 BAX BCAR1 BCKDK BCL10 BCLAF1 BRD2 BRDT BTD CA5A CA5B CACNA1A CACNA1B CACNA1H CACNB1 CACNB2 CALCR CALM3 CAPN5 CAPZB CARD11 CASP1 CASP14 CBLB CCL19 CCL20 CCL21 CCR5 CDKN1C CDKN2B CETP CHAF1B CHRM3 CHRNA1 CHRNA3 CHRNA4 CHRNA6 CHRND CHST6 CIITA CLCA2 CLCNKA CLCNKB CLEC10A CLIP1 CMKLR1 CNOT2 CNTNAP1 COIL COX15 COX5A CPAP CPB2 CPOX CPQ CPT1B CREG1 CROT CTDP1 CTSG CYB5A CYP2C19 CYP3A4 CYP4F8 DCTD DDB2 DDR2 DDX23 DDX43 DDX54 DHX38 DHX8 DOCK2 DPP4 DUSP12 DYRK2 DZIP3 ECEL1 EDNRA EIF2B5 EIF3B ENPP2 EPGN EPHB2 EPM2A EPS8 ERCC5 ERN2 ERRFI1 EXO1 EZH2 F11 FCN3 FGD4 FGF10 FGFBP1 FOXC2 FOXF1 GAB1 GALNT8 GAST GBP1 GLA GLRA1 GMFG GMIP GNS GPR17 GRIN2C GSTM4 GUK1 HABP2 HACL1 HDAC2 HDC HEXB HNRNPA1 HSD3B1 IFNA21 IGFALS IGHMBP2 IL10RA IL15RA IL2RB IMPG1 IPO8 ITPR2 KAT6A KAT6B KAT8 KCND3 KCNE1 KCNMB2 KCNQ5 KCNS3 KIF23 KIF3B LGALS13 LPA LRPAP1 LTC4S LYPLA1 MAP3K13 MAPT MARCKS MBD4 MED14 MED30 MEIS2 MGAT4A MMP15 MOB1B MPO MRE11 MRPS24 MSH3 MYH6 MYO7A NCOA3 NDUFS1 NLK NMBR NME1 NMUR1 NNT NR4A3 NSD1 NSUN2 PABPC3 PCK1 PDE4D PDE7A PDIA2 PFKP PGRMC1 PGRMC2 PIGK PIK3CB PIK3R1 PLCB2 PLCD1 PLSCR1 PNKP PNPLA8 POLA1 POLH POLI POLR3H POP7 PPARGC1B PPIE PPM1D PPP1R8 PPP2R5D PRDX4 PTK2 PTPRN RAD1 RAD54B RAPGEF2 RFX3 RNF7 RPP38 SARS2 SCN9A SERPINB12 SIRT4 SLC15A1 SLC15A2 SLC16A2 SLC17A7 SLC1A4 SLC25A12 SLC25A22 SLC25A3 SLC34A2 SLC35B1 SLC6A8 SLC7A9 SLU7 SMG7 SPARC SPHK1 SSR3 STAU2 SULF2 SUV39H2 SYNJ1 TBC1D10A TGFBRAP1 TIAM1 TIMM50 TLR8 TPD52L1 TPP1 TREX2 TSFM TSNAX TTPA UCHL1 USP21 VIP VLDLR VWF ZBTB16
Column: pone.0123047.s005.xlsx-Table_S4_C5_MF_trt_5_-_trt_0-Unnamed_21
Caption: Romer Molecular Function gene set analysis comparing 5 mg/kg morphine (trt5) to control (trt0).(XLSX)  Click here for additional data file

Genes (275): ABCC6 ABCF1 ABCG1 ABCG2 ADH7 ADRA1D ADRA2B ADRB3 AGO1 AGRP AGXT AKAP8L ALDH3A1 ALDH7A1 ALK AMBP AMD1 ANGPTL3 ANKRD1 ANLN ANXA1 AOC2 APEX1 APOA1 APOA5 APOBEC3F APOBEC3G APOE ARG1 ARHGAP4 ARHGDIA ARHGEF10L ARIH2 ARPC5 ARRB1 ASNS ATF3 ATF6 ATG4D ATP1A3 ATP2B3 ATP4B ATP6V0C AVPR2 B3GALT4 B3GNT5 B4GALT7 BCKDK BCL10 BCL2 BCOR BCR BLNK BRDT CA5B CA6 CACNA1B CACNA1C CACNA1S CACNB2 CACNB3 CAD CALCOCO1 CALML3 CAPN6 CARD14 CASP10 CASP3 CBLC CCDC88A CCKAR CCL2 CCL21 CCL22 CDC14B CDC42 CDIPT CDKN2A CDKN2C CEP290 CHRM4 CHRNA2 CHRNA4 CHRNA5 CHRNA7 CHRNE CHST7 CLCA4 CLCNKB CLEC2B CLGN CNTRL COL16A1 COPS5 COX4I1 COX5B CPD CPNE1 CREBBP CRKL CSGALNACT1 CSK CXCR2 CYCS CYP2E1 CYP46A1 CYP7B1 DCX DDX25 DDX54 DDX56 DECR1 DGAT1 DHX8 DHX9 DPP4 DZIP3 EFNA3 EIF2B1 EIF3C ENPEP ENPP3 ENPP7 EPHB6 ERAP1 ERCC6 ERCC8 F10 F12 FBXO11 FCRL2 FEN1 FGD5 FGFBP1 FIGNL1 FOXF2 FSTL1 FXYD1 GALK1 GBP2 GCH1 GDA GET3 GH1 GLB1 GLRA2 GMIP GRAP GRM1 GSTM5 HAX1 HBEGF HDAC3 HEXIM1 HNRNPA2B1 HPGD HPSE HSD3B2 IDS IFNA4 IGFBP1 IL10RB IL18BP IL2RG IL7R IMPG2 ING2 INO80 IPO9 ITPR3 KAT6B KAT7 KCNE1 KCNE2 KCNS1 KCNV1 KIF2C KIF4A LIPG MAP3K3 MDK MED17 MED4 MGAT4B MGLL MGST1 MICAL1 MLYCD MMP16 MPP1 MRE11 MRPS7 MSH2 MSH6 MTMR3 MYH10 MYH7 MYO9B NAT1 NDUFS2 NFRKB NME2 NMUR1 NMUR2 NOX4 NSD3 NUP62 PABPC4 PCMT1 PDE7A PDE7B PDIA3 PGR PGRMC2 PI3 PIGU PIK3CG PLCD1 PLCE1 POLB POLI POLQ POLR3K PPARD PPIG PPM1G PPP1R8 PPP2R1A PPP2R5E PRDX2 PRDX6 PRPS1 PTPRN2 RAD50 RAPGEF5 RBBP4 RPP40 SCARF1 SCNN1B SERPINB3 SHBG SIRT5 SIT1 SLC15A2 SLC16A4 SLC17A2 SLC1A5 SLC20A1 SLC25A13 SLC26A4 SLC34A3 SLC35B4 SLC38A3 SLC6A9 SMNDC1 SOD1 SRCAP SURF1 SUZ12 TARBP2 TFAP4 THRAP3 TJP2 TNPO1 TRHDE TRIAP1 UMPS USH2A USP29 VARS1 WRN XPO6 YBX3 ZFP36 ZMPSTE24
Column: pone.0123047.s005.xlsx-Table_S4_C5_MF_trt_5_-_trt_0-Unnamed_22
Caption: Romer Molecular Function gene set analysis comparing 5 mg/kg morphine (trt5) to control (trt0).(XLSX)  Click here for additional data file

Genes (264): ABCC8 ABCG1 ABCG2 ADGRB1 ADI1 ADRA2A ADRA2C AGXT AIMP1 ALDH8A1 ALS2 ANGPTL3 ANKH ANOS1 ANXA9 APC APEX1 APOA4 APOBEC3G APOC2 APOF APTX ARG2 ARHGAP5 ARHGDIB ARPC1B ARSG ASPH ATF4 ATOX1 ATP11B ATP1A1 ATP1A4 ATP2B4 ATP5IF1 ATP6V0C ATP6V0E1 ATR B3GALT5 B3GNT6 BACE1 BATF3 BCR BDH1 BDKRB1 BFSP1 BIRC3 BIRC5 BMP2 BRD2 BRD8 BRSK1 C1GALT1 CA6 CA7 CACNA1C CACNA1D CACNA2D1 CACNB3 CACNB4 CALML5 CAMK2N1 CAND2 CAPN9 CARD8 CASP14 CASP8 CBL CCKBR CCL20 CCL22 CCL23 CCL4 CCR5 CD4 CDC25B CDKN2B CDKN2D CETP CHRM5 CHRNA3 CHRNA5 CHRNA6 CHRNB1 CHST8 CLASP1 CLCN1 CLEC3A CLN3 CNGA3 COL4A3 COX4I2 COX7A1 CPE CPNE3 CREBBP CREG1 CROT CSTA CTBP1 CTCF CYP2F1 CYP4A11 CYP8B1 DDX39A DDX56 DDX6 DGAT2 DHCR24 DHX9 DIRAS3 DLG1 DUSP2 DYNC1I1 EFNA4 EIF2B2 EIF2S1 EIF3D EIF4A3 ENPP7 ERAP1 ERBB3 ERCC1 ERCC8 ESR1 EXT1 F10 F11 F2 F2R F2RL2 FBXL2 FGD6 FGF1 FOXH1 FOXK2 FRS2 FSTL1 FXYD1 FXYD3 GAMT GCK GDA GEM GH2 GLRB GNPDA1 GRAP2 GRM2 GSTT1 GUSB HABP2 HDAC5 HDGF HEXIM2 HNRNPDL HPSE2 IDI1 IFNA5 IFNAR1 IL10RA IL12RB1 IL1R1 IL3RA ISG20 KAT7 KAT8 KCNE2 KCNG2 KCNS3 KIF3B KIF5B KIR2DL3 KLHDC3 LPL MAP3K4 ME1 MED20 MGST2 MMP17 MMS19 MPP2 MSH3 MTMR7 MVD MYH9 MYL2 MYO9B N4BP2 NAT2 NDUFS3 NME4 NMUR2 NOTCH2 NRGN NSD3 OASL OGG1 OGT OPHN1 PARD6A PARN PCBP1 PDE7B PDIA5 PEMT PGRMC2 PIF1 PIK3R2 PLA1A PLCE1 POLD1 POLQ POLRMT PPIH PPM1M PPOX PPP2R2A PRDX4 PROS1 PRPS2 PTPN12 PTPRO RAB35 RAD9A RASGRP4 RECQL REV3L RNASE1 RPL11 SCNN1D SCP2 SERPINB6 SET SGK2 SIRT6 SLC11A2 SLC16A6 SLC16A7 SLC17A3 SLC1A6 SLC20A2 SLC25A15 SLC34A1 SLC37A4 SLC3A1 SNRNP40 SORL1 SQSTM1 STS TAF1 TENM1 TLR3 TNPO2 TP53 UROD USHBP1 USP5 VWF XIAP XPNPEP1 YARS1 ZFHX3 ZFYVE16
Column: pone.0123047.s005.xlsx-Table_S4_C5_MF_trt_5_-_trt_0-Unnamed_23
Caption: Romer Molecular Function gene set analysis comparing 5 mg/kg morphine (trt5) to control (trt0).(XLSX)  Click here for additional data file

Paper: PMC4386824 (part 1 of 41)
